Paper: PMC9893219
Gene lists read by software from the paper's tables and supplementary files (Rummagene). Names were converted to human gene symbols, whatever the organism studied; row order is not kept.

Column: Supplementary_Data2.xlsx-Supplementary_S2-Table_SII_DECIPHER_analysis_reveals_9_OMIM_genes_at_the_region_of_12p13_33
Caption: About 1.23 Mb deletion of 12p chromosome by DECIPHER database reveals 9 OMIM genes (**Table SII**)  DECIPHER analysis reveals 9 OMIM genes at the region of 12p13.33
Genes (9): B4GALNT3, ERC1, IQSEC3, KDM5A, NINJ2, RAD52, SLC6A12, SLC6A13, WNK1

Column: Supplementary_Data1.xlsx-Supplementary_S1-Table_SI_DECIPHER_analysis_reveals_81_OMIM_genes_at_the_region_3q13_13q21_2
Caption: aforementioned 12.87 Mb deletion of 3q chromosome by DECIPHER database reveals 81 OMIM genes (**Table SI**)  DECIPHER analysis reveals 81 OMIM genes at the region 3q13.13q21.2
Genes (80): ABHD10, ADCY5, ADPRH, ARGFX, ARHGAP31, ATG3, ATP6V1A, B4GALT4, BOC, BTLA, C3orf52, CASR, CCDC14, CCDC80, CD200, CD200R1, CD80, CD86, CD96, CFAP44, CFAP91, COX17, CSTA, DRD3, DTX3L, EAF2, FAM162A, FBXO40, FSTL1, GAP43, GCSAM, GOLGB1, GPR156, GSK3B, GTF2E1, HACD2, HCLS1, HGD, HSPBAP1, IGSF11, ILDR1, IQCB1, KALRN, KPNA1, LSAMP, MYLK, NAA50, NDUFB4, NECTIN3, NR1I2, PARP14, PARP15, PARP9, PDIA5, PHLDB2, PLA1A, PLCXD2, POGLUT1, POLQ, POPDC2, RABL3, RMP64, ROPN1, SEC22A, SEMA5B, SIDT1, SLC15A2, SLC49A4, SLC9C1, SPICE1, STXBP5L, TAGLN3, TIGIT, TIMMDC1, UPK1B, USF3, ZBED2, ZBTB20, ZDHHC23, ZNF80
